Gene lists read by software from the paper's tables and supplementary files (Rummagene). Names were converted to human gene symbols, whatever the organism studied; row order is not kept.

Genes (9): C4A, AOC3, MSN, UBB, YWHAB, SERPINE1, FTH1, MMP2, RAN
Column: Table3.DOCX-0-Symbol
Caption: Click here for additional data file

Paper: PMC9086167
